Gene lists read by software from the paper's tables and supplementary files (Rummagene). Names were converted to human gene symbols, whatever the organism studied; row order is not kept.

Genes (10): F8, F12, F3, F11, F2, F10, F7, ATP5PF, F5, F9
Column: biomimetics-10-00664.nxml-Table_3-Function; biomimetics-10-00664.nxml-Table_4-Function

Paper: PMC12561389
